Paper: PMC11197386
Gene lists read by software from the paper's tables and supplementary files (Rummagene). Names were converted to human gene symbols, whatever the organism studied; row order is not kept.

Column: Table2.XLSX-Sheet1-Gene_Symbol
Genes (1042): CYP4F11, PCDHB10, GAPT, PABIR1, CNGB3, SLC39A14, TUBB2B, CMTM4, DOCK6, POMGNT2, TASL, SELENOO, EGR2, HOXA4, NSG1, HSPB7, GPRC5A, B4GALT4, PARP15, IL7R, HRK, RNF175, DOP1B, FZD1, C1orf216, SRL, FOLR3, TMEM17, PRDX3, EPHB3, SASH3, CREB1, RBM15B, MRPS33, ITGB4, HLCS, NOLC1, SLC16A7, EPCAM, KCNJ3, JAML, CST6, ROR1, NALF1, TTC31, LRG1, CIITA, DCDC2C, ROBO1, GPR22, SYT12, COL12A1, ARHGEF9, SLC71A1, BCAR3, SLC7A6, COLQ, NPAS3, TBC1D9B, KCNA5, CRADD, RBM11, ADA2, KANSL1L, CHN1, ADCK2, OAS2, HSPB9, CCDC180, ITIH5, CXorf65, EML3, ATP6V0E2, F7, LMO2, PIF1, KDM3B, HSPA4, RTP4, CD300LB, VBP1, POLA1, FBXO16, AARS2, LSP1, NPPA, ESR1, CAPS2, AGBL5, HCK, CWF19L1, NRM, TRIM44, XPR1, TP53BP2, SMC3, CCDC127, PRKDC, ZSCAN25, MAP3K15, AKTIP, BRMS1L, CARD16, TBC1D10C, RGCC, C5orf24, KRT23, SLCO2B1, NDC80, ESF1, LMLN, EPG5, LGALS9C, SLC40A1, S1PR1, DDAH1, DDX25, ARMH4, SFRP2, NFKBIZ, GBA3, NDUFA9, GARIN4, KLHL1, ASCC1, INIP, PRR5L, AKIRIN2, SYK, ECSCR, OGFOD3, IFI27, PPT2, GPR4, LRRN1, GRPEL2, RASIP1, LRRC4, HTR3E, TRPV1, GUCY1A2, TC2N, ZIC5, PTP4A2, CDH9, RPIA, OSBPL11, VSTM5, MTMR12, SCO2, CXCR1, ETF1, HCN1, SDHAF2, GMPPB, PDE2A, THAP12, ECEL1, NOTCH4, CCNB3, NDUFB5, PRSS35, TSPAN2, SH3GLB2, DIRAS3, CD244, MAN2B1, RPA3, HDIP1, R3HDML, ZNF35, SIGLEC10, RBFOX2, FAM133A, SMAD5, FAM78A, PDK3, ENPP2, DYRK3, ST7, MEX3A, DSCAML1, SLC28A2, PTPN3, KCNN3, RBAK, BBOX1, RAB9B, KCND3, MTFMT, LOXL4, GMIP, XG, LBH, RRP12, SUSD5, SEC14L2, BHMT2, COMP, FMO3, SART1, SEMA6D, TMEM191C, NEBL, RNF181, MYH7B, PIK3R6, FCGBP, RIC3, PRR19, TPD52L2, RADIL, CRIPT, ZMAT3, SLC9B2, CNOT11, ABCE1, NDUFS3, CFD, NCF1, TFRC, GLUD2, SEZ6L, MMP25, TIMP4, SCARF1, RNF150, MEP1B, AKR1E2, SLC50A1, MLKL, GABRA4, GPIHBP1, MAP7D3, ISG20, ACTA1, SHC4, CCND1, CCN2, PRPSAP1, DSE, PPARGC1A, GCOM1, CEP15, CHURC1, AFF3, KIF5C, OGFOD1, CHI3L1, PRPH, C11orf24, GIP, UBIAD1, NUP210, SSBP4, C2CD4B, CDC42EP3, MEFV, NMNAT2, CASP8AP2, TBXAS1, ACO1, POLR3B, TCL1B, GRAMD2A, UAP1L1, TTF2, AADAT, RHBDL2, GNG12, ARL16, DHRS7C, STK11IP, S100P, SERPINI1, SCAMP4, GPR157, SUZ12, MON2, GINS1, ADD3, ZBTB5, GLP1R, E2F4, MAP4K5, CSK, SLC33A2, SNTB1, MSANTD3, ARHGAP15, ACAP1, CLEC14A, KAT2A, ERBB4, TOP2A, KRT18, GIPC2, CTXN2, SEH1L, TMEM245, DHX29, ZBTB41, LRFN1, NES, NATD1, RYR1, GNL2, CSTF2, CTSS, HBEGF, LEFTY2, SPATC1L, ARHGAP20, ZNF473, UBE2E1, SNTB2, CACNA2D1, IL13, MYEF2, G0S2, CDO1, PAX3, FUT4, WFDC8, RTL3, SPOCK1, RABGGTB, AUTS2, MAMDC2, IGDCC4, SH3BGRL2, QPCTL, KIF21A, KCNJ10, TAF1A, TBL2, ZNF418, PRAMEF13, TEDDM1, PPFIA2, DNAH9, GLRX3, GAB1, ARID4A, PYGO1, RBM12, STK3, RIN3, ALDH1B1, TAC1, TNFRSF10A, ADRB2, MCFD2, MLLT3, YTHDC1, FAM24A, KDM2A, GLB1L, IFITM1, NUDT15, KCNA4, CDH16, FCN1, LRRC28, HCST, ZNF304, EVI2B, PRDM6, MAP3K7CL, CLP1, MIA, CPS1, USP22, MAU2, IFI44L, PNO1, DGKH, AGL, CHID1, INTS13, RUNDC1, PDE7B, RGN, JDP2, MDM2, MINK1, CDA, OAS1, KCNA2, NFKBIE, PCDHA2, GET3, MTHFR, B4GALT7, TYMS, BRCA2, RAPGEF4, CSF2RB, PREX2, SMAD2, SLC6A13, COQ10B, CKMT2, PODXL, COX4I2, PRPF39, COL15A1, IQCN, B3GAT2, TBC1D26, MAD2L1, CFP, AK4, PIGH, INSR, BEX4, APCS, OR5P2, PTPN6, RAB11A, GGTLC1, FOCAD, SOX5, ERLN, MYLK4, NUDT3, ZNF280C, PEX11B, GDF9, C19orf53, FZD3, ZNF404, THEMIS2, SERPINC1, WDR70, CEACAM8, CUZD1, CD83, WDFY3, CYP2A13, SOST, MYO1G, UBR5, CDR2, CFAP126, ELOVL7, RTN4RL1, SLITRK4, RTL6, RXYLT1, OR5C1, EPHA1, TSPAN8, GTSF1, ZNF696, ZNF852, PECAM1, STRN3, TYW3, C1GALT1C1, GOLT1B, SFRP4, CD200, MAN1A1, ADPRH, SPATS2, MPZL3, PLGRKT, SH3D19, KIAA0408, PAQR8, KCNAB1, GNPDA2, MID2, PPFIBP2, TMEM45A, GAPVD1, ADAM8, TSGA10IP, MN1, ALKBH1, FOXD4, SIX4, TRAP1, RFX7, FHOD3, YIPF7, MRPS30, TAS2R8, ANKRD34C, NDUFAF5, ICAM4, OGN, MSMO1, THSD7A, BRIX1, CCDC87, ZNF319, TTLL13, C1QL3, PATZ1, UCN, KCNMA1, EIF2AK3, MCM5, HMCES, AP2B1, TNS4, ZNF69, GPHN, CLDN5, FRAT2, PATL2, ESR2, SCD, RTTN, INTS9, GPR135, IQCJ-SCHIP1, EVI2A, ATG2A, PPIL3, SLAIN2, NLGN4Y, UCN3, NMB, PCDHB4, PSG1, CMKLR1, POLR1E, AASDHPPT, CD180, TLR7, MUC20, FMO4, APOE, NPY1R, PI16, SGMS2, RUNX1T1, SDC4, CACNA1E, LIPN, APOA2, TSPYL5, OSR2, PKNOX1, CYP3A43, DPYS, DHFR, DNAJA3, PCNT, DUSP16, SSTR1, SLC25A38, RASL12, ARRDC4, ZNF12, CSH2, ZNF610, MRPL35, CAPN12, C5orf22, LUC7L, EEF2K, AHSP, C1orf162, CDC23, REEP1, HK1, FAM167B, MT1F, EIF5B, ADH1B, SERPINB8, BNIP5, RAB4A, MS4A14, SOX18, DAPK2, MYPOP, MTERF2, NPC1, OR13J1, H4C16, CATIP, CFB, TCIRG1, HEATR9, RPUSD2, CLIP3, TANC1, TLR2, DTX4, SPINT2, SPIN4, ANKRD9, LRRC23, ITIH6, ABCC3, PARM1, OR2A5, C5AR2, GIMAP2, TNNC1, METTL27, PNRC2, OSBP2, NHS, MEN1, TSPY2, LRRC25, JOSD2, SMPD3, EAF1, MXRA5, HAPLN4, USP14, ACTN2, LRRC43, AP5S1, OR51E2, KIDINS220, BMX, LST1, OASL, DHCR24, DLG1, TAS2R45, BSCL2, CCL7, SSTR2, TMEM144, CPT1B, ST6GALNAC1, ZNF180, YBEY, CDK14, LGR5, CHAT, SLBP, TULP2, ABI2, TUFT1, UNC13D, OR4D11, NXF2, CUEDC1, STARD5, TUB, ABCD2, LIPM, ZNF22, KATNBL1, ARAP3, CCDC177, LMO3, TBC1D2, RACGAP1, FAM47E, NMRAL1, S1PR4, CHCHD6, DKC1, CBLN2, NT5C, HACE1, SSUH2, PBDC1, GCHFR, CBLN3, STC1, ROPN1L, TSSK4, TOMM22, CEBPA, DPEP2, CHPT1, OSBPL8, MPEG1, TMCC1, STXBP5, GDAP2, CES1, ALDH1A2, CERK, SYCE2, SLC35B4, HSPA12A, CLDN3, RBP7, ZNF469, URB2, NCKAP1L, OTUD7B, FOXD1, ENOX1, SPI1, BCL6B, GPC4, DOLK, PLCG2, PEX10, CLC, SLPI, PROX2, PAMR1, PLEKHJ1, CRLF1, SLC35E3, SH3BP2, ZNF133, TREML4, CCRL2, NLRP14, GPT, STAB1, RGS14, KCTD10, RRAS2, IQCH, LRBA, FAF2, BUB1, GBP5, TNFRSF12A, PGAP4, PPP1R3D, MXRA8, SLC6A16, SAMD12, COMTD1, TMEM165, IRX6, DNAJC19, RAP1GDS1, LOX, DPRX, LGALS12, SELL, SH2D3C, RLBP1, PTPN13, OR2AE1, SLC15A5, CERS1, IQCC, SLC24A3, ZFX, ADPRHL1, SUGT1, PRICKLE1, RASGRP4, FRK, CALHM5, ACSBG2, SC5D, LCLAT1, MTSS1, C3AR1, RLIM, HEY1, KRTAP19-6, TOMM70, UHMK1, NECAB2, PIGX, EXTL2, MDK, TIMM23, PRAMEF7, SMYD2, REEP3, SERPINE1, GPX8, STK38L, DDX43, HLA-DRA, ARNT, CASP4, IFIT1, FGF1, HLA-DQA1, PYDC1, ANKS6, FCER1A, PLCB2, LEF1, CFAP20DC, CDC14A, UBA3, QRFPR, SNAP29, UBE2W, RAB37, NSMCE2, PRRX1, FAM149A, CYRIA, PLK3, NEIL2, FGR, RMND1, BTN3A1, NTAQ1, APOBEC3D, NDST4, LOXL1, CCR1, OAS3, TCAP, NADK2, DKK2, EXOSC5, ZNF385A, GXYLT2, KIAA0753, ADGRE3, GSDME, STAMBPL1, BTC, H1-2, TXLNG, CCDC32, TOP1, PXDC1, C1orf226, EXOSC3, CAMP, TRIM65, KBTBD8, WDR54, DNAJC6, SHROOM2, MFAP5, SUPT16H, CYS1, LYRM1, SLC39A12, ASF1A, SOCS7, KHDRBS3, ISG15, COA4, ACYP1, PDE8B, CGNL1, CAMK2D, CALHM6, ZNF449, LCP2, ACACA, DPH3, AIFM3, ABCA1, CD74, SLC38A11, BORCS5, SPIN2B, NMD3, CCL21, SLC39A10, RUNDC3A, S100A14, MINAR1, SMOC2, CXCR2, HLA-DRB5, CLIC6, BDH2, E2F5, PURA, AGPS, METTL14, CNOT1, NFE2, LRP10, RASAL3, ARHGAP45, TENT5C, SLC6A20, HRCT1, FMNL1, TMEM272, WFIKKN1, BUD31, PYCARD, ARHGEF39, PTTG1, DERL1, CDY2A, MFAP1, ALCAM, FCGR2C, HARS2, PNMA8A, NCR3LG1, KIF3A, TRRAP, EIF3J, STK24, CAD, SMPDL3B, SNRNP27, TMEM60, ICAM3, SLIT2, ASB5, RIPK3, CASKIN2, SEMA4D, TARM1, MLIP, SEC11C, LYPLA1, LIMK1, CD5, TMEM47, LAG3, KHK, COA7, KCNIP4, ZDBF2, HNF4A, ZNF606, C11orf91, SLC6A17, PLPP3, CC2D2B, PTBP2, PPP5C, CLPTM1, RNASE2, PCDHA10, MORN2, TRIM36, NARS2, MAP2K1, INPP5B, MAP3K11, PCDHB6, TMEM64, NACC1, DOCK5, SPRED1, MYCBP, GAR1, UCHL3, MS4A3, KCNN2, CD300C, SNN, RAB15, COG3, ADGRL4, LARGE1, TGFB2, UCHL1, CLEC7A, KCNE1, POP5, UGCG, COIL, MOGAT1, VNN2, ANK2, SPRTN, CD52, AP1AR, ICOSLG, VCPKMT, FEN1, STK39, DLX5, NMI, NEO1, PTPN21, ZBTB33, ASTL, HSPA4L, VPS13A, NAA20, CTTNBP2NL, NAF1, ITGB8, BMP6, KCNJ2, MRPL14, TARS1, MYO1F, RAMP3, TMEM121, ACAN, LENEP, CCDC88C, HIPK4, CFAP52, ADA, CCDC102B, PRAM1, MATN1, DEMA1, SIGLEC9, AMIGO2, ABCA7, LDB2, FRMD6, CDKN2C, CD38, WDR27, ZNF529, MFHAS1, AP3M2, FPR1, EHD3, CRIPTO, SYT7, MSX1, ARMH1, SLC8B1, F2RL2, FAP, DEFA3, PLAT, MYOM1, NLRC5, XRN2, SLC4A4, FAIM, FAT2, PLD1, FADS3, CIPC, KLHL30, PF4, MET, NLRP12, FREM1, PMM2, C1QTNF7, PNN, ANO5

Column: Table3.XLSX-Sheet1-Gene_Symbol
Genes (373): CAMK1, STK4, TGFB1, NFE2L2, PTPN1, YWHAZ, PLCG1, CHEK2, AR, NDUFS3, PXN, MRPS28, GSR, PIK3CB, MT-ND2, C1QBP, APEX1, PPARG, NDUFB9, ACAD9, FYN, NOS1, PRDX6, P4HB, ABL1, VASP, ACADS, CAMK2A, PARP1, PIK3CG, HBG2, SMAD2, MRPS22, TRIT1, APP, CCNB1, AIFM1, STAT3, TH, CSNK2A2, MET, ACP1, MDM2, CRLS1, NDUFS1, PTPN3, PRKD1, MT-CYB, NDUFS8, MAP2K2, COX5A, ZAP70, NDUFS7, TNF, PRKCZ, CPT1A, SP1, SERAC1, VCAM1, MICOS13, MAPK14, ERBB3, PDGFRB, PTK2B, TAMM41, TSFM, NDUFB10, STAT1, EIF2AK2, EME2, CP, KNG1, CHUK, PRKACA, PIN1, ATP5F1E, PRKCA, PDPK1, CD36, MRPS23, CFTR, HSD17B4, EIF2AK3, RPS6KA5, LCK, JUN, PRKCB, ICAM1, CDKN2A, RELA, MAPK10, PTK2, FOXO1, GFM2, BCL2, PINK1, RB1, BRCA1, NUDT1, CYBB, SNCA, BLVRB, MRPS7, IL1B, CSNK2B, EGF, HADHB, GPX1, IKBKB, GSTP1, PTCD3, BAX, RYR1, CDKN3, MRPL3, PON1, ATR, OSGIN2, H2AX, SLC25A20, AGTR1, MAPK8, NSUN3, CBL, ACADVL, RAC1, PLCG2, MRPS2, CPT2, CRP, MAPKAPK2, PRDX2, ATF4, MTRFR, SGCB, RPS6KA1, ALDH3A2, OGG1, PRKAA2, EIF2S1, TPD52-MRPS28, MT-ND3, KRIT1, VARS2, CSK, COX4I1, INSR, ATP5F1A, WARS2, DYNLL1, NDUFS4, VEGFA, CDK7, KIT, ATM, TRMT5, IGF1, CASP3, CHEK1, SYK, TLR4, INPP5D, MAP3K5, PLA2G4A, EPO, MRPS14, PRKG1, JAK1, TUFM, MAP2K4, ATP5F1B, GFM1, OXSR1, PARK7, YARS2, PTGS2, SOD2, MRPS25, PTPN6, OLR1, STAT5A, OSGIN1, MAPK1, MTFMT, CYCS, UCP3, POLG, FOXO3, EDN1, IL2, HSF1, FMO3, CDC25C, ELAC2, SIRT1, MRPS34, QRSL1, FARS2, PRKAA1, PRKCG, CS, GSK3B, MRPL44, DYRK2, MRPS16, NUBPL, MAP2K1, HSPA4, CAV1, BRAF, AKT2, CDK2, LYN, EPRS1, NOS3, STK11, RHOA, SDHB, MIPEP, TARS2, PLK1, CDK9, CCL2, IGF1R, AURKA, PIK3CA, APOA1, NOS1AP, MIEF2, BCL2L1, EIF4EBP1, CYBA, TIMM22, ACE, MAPK11, ACADM, SMAD3, PTPA, CDK5, CAMK2G, PRDX5, RAB33A, ERBB2, PPARGC1A, PPARA, JAK2, NFS1, FXN, CXCL8, EGFR, NDUFV1, SHC1, HRAS, NFKBIA, POLRMT, GSTM1, CSNK2A1, SOD1, POLR1C, MTOR, UCP2, PRKAB1, GAPDH, TXN2, MT-ND5, PIK3R1, IL10, MAPK9, CYP2D6, CAT, LYRM4, MT-CO1, MAPK3, GRB2, HMGB1, BMP6, GATB, NDUFS2, GRK2, CTNNB1, ACOX1, VARS1, HIF1A, OSER1, C2orf69, MSRA, FBXL4, JAK3, ACADL, GGA2, TRMT10C, KEAP1, DYRK1A, CARS2, GCK, IL6, AGT, RAF1, PRKN, EP300, DYRK1B, FOS, CDKN1A, MPO, PNPT1, PAK1, INS, XDH, CDK1, CDKN1B, MTO1, MARS2, PRORP, FASTKD2, NFKB1, LRRK2, BAD, CYP3A4, CREBBP, CYP1A1, CYP2E1, IRS1, MT-CO3, PRKDC, GTPBP3, CREB1, GATC, AARS2, MT-ATP6, CCND1, SQSTM1, AKT1, HSPB1, HADHA, SGK1, PRKCD, ATF2, CYC1, MT-CO2, HSP90AA1, RPS6KB1, KDR, NDUFA2, MRPL12, NQO1, HMOX1, NARS2, CASP9, IFNG, SLC25A26, DYRK3, MT-ND4, SFXN4, BCS1L, EARS2, G6PD, PTPN11, EIF4E, AURKB, SRC, MAPT, RMND1, PTEN, ESR1, CDK4, SDHA, APOE, ALB, TP53, NOS2, RPS6KA3, TXN, PRKCE
